Gene lists read by software from the paper's tables and supplementary files (Rummagene). Names were converted to human gene symbols, whatever the organism studied; row order is not kept.

Genes (23): ADH1B ASPA B3GNT5 B4GALT1 BHMT2 C1R CTSD DDAH2 G6PC2 GFPT2 GLUL GM2A KDM2A LDLR LTF LYZ MAN1A1 PIGT PLD3 PLPP3 PSAP SLC7A8 SLCO2A1
Column: 12885_2022_9816_MOESM1_ESM.docx-2-Gene
Caption: final manuscript. Systematic review and meta-analysis were conducted using a predefined protocol (Additional file **1**)  Additional file 1: Fig. S1. Publication bias and Sensitivity plots (A) Funnel plot of metabolomic studies (B) Meta-analysis based on reported sensitivity among 10 studies. Heterogenity (I2) was assessed for fixed and random effects (C) Publication bias computed from AUC and calculated standard error among 19 studies. Fig. S2. Representative heat map of transcriptome datasets (A) Significant (P-value ≤ 0.05) dysregulated genes in tissues with Chronic pancreatitis compared to Controls sorted B) Significant (P-value ≤ 0.05) dysregulated genes in tissues with PDAC with a background of chronic pancreatitis compared to Controls, (C) Significant (P-value ≤ 0.05) dysregulated genes in tissues with Pancreatic ductal adenocarcinoma compared to Controls. Red and green colour depict up and downregulated genes. Fig. S3. Transcriptomics (A) Splicing index of 3 upregulated genes PIGC(21.63), PKM(-4.92), PPIB(3.51) in CP and PDAC-CP tissues. Red and green lines represent splicing index between CP and PDAC-CP for each gene respectively (B) Heatmap of 3 tumor suppressor genes AZGP1, EGLN1 and GNMT in CP and PDAC-CP tissues. Fig. S4. Gene ontology of 102 genes that were common between CP and PDAC-CP (A) Molecular function of corresponding genes of altered metabolites identified in CP and PDAC and transcriptomes of CP, PDAC-CP (B) Biological processes associated with genes identified in CP, PDAC metabolome and CP, PDAC-CP transcriptomes (C) Cellular component distribution for genes identified in CP, PC metabolome and CP, PDAC-CP transcriptomes (D) Protein class distribution for genes identified in CP, PC metabolomics and CP, PDAC-CP transcriptomes (E) Pathway analysis for genes identified in CP, PC metabolomes and CP, PDAC-CP transcriptomes. Table S1. MOOSE guidelines. Table S2. Characteristics of patients for pancreatic tissue transcriptomes. Table S3. Dysregulated genes in Chronic pancreatitis(CP) and Pancreatic ductal adenocarcinoma with a background of chronic pancreatitis(PDAC-CP), tumor suppressor genes are highlighted in yellow color. Table S4. Dysregulated genes in Pancreatic ductal adenocarcinoma with a background of chronic pancreatitis(PDAC-CP) and PDAC, tumor suppressor genes are highlighted in yellow color. Table S5. Fisher’s exact test between CP, PDAC-CP and PC groups

Genes (5): ACER2 B3GALT5 CTPS2 GLS2 MIF
Column: 12885_2022_9816_MOESM1_ESM.docx-3-Gene

Genes (32): AASS ADCY6 ADH1A ADH1B ADH1C ADPGK AKR1B1 AMD1 ANG ATP8A1 AUH CEPT1 COMT CPB1 CPD GALNT1 GPCPD1 IARS1 IDH3A KMT2C MAOA PCYT1A PDE5A PIGK PLD1 PLOD2 PLPP1 PPIF PPIG SGMS2 SLC10A1 UGCG
Column: 12885_2022_9816_MOESM1_ESM.docx-5-Gene

Genes (38): ADH5 ASNS AZGP1 BCAT1 CERS4 CHKA CYP51A1 DLD EGLN1 EPRS1 ESD GATM GFPT1 GLS GMPS GNMT GOT1 GPT2 KYAT3 LARS1 LDHA LDHB MAN1A2 MAN2A1 MCCC1 MTHFD2 NSMAF P4HA1 P4HA2 PDHA1 PGM1 PIGF PLA2G1B PPIA RNASE1 SGPP1 SLC16A7 SLC44A3
Column: 12885_2022_9816_MOESM1_ESM.docx-7-Gene

Genes (24): AASS ADCY6 ADH1A ADH1C ADPGK AKR1B1 ANG CEPT1 COMT CPD GALNT1 GPCPD1 IARS1 IDH3A KMT2C PCYT1A PDE5A PIGK PLD1 PLOD2 PPIF SGMS2 SLC10A1 UGCG
Column: 12885_2022_9816_MOESM1_ESM.docx-9-Gene

Genes (61): ABCA7 ABCC3 ACER3 ADPGK ALG3 ASAH1 B3GALT5 B3GNT5 BUD23 CKM CKMT1A CKMT1B CPT1A CPT1C CTSD CYP1B1 DDAH2 DGKD DOT1L EGLN2 GFPT2 GLTPD2 GM2A GNPTAB GPI GZMB HK1 HK2 KARS1 KDM2A KMT2A KYNU L3HYPDH LYZ MAN2B1 NPL NSD1 NSD3 P4HA3 PIGT PISD PLD3 PLOD1 PPIH PRRX1 SGMS2 SGPL1 SLC16A1 SLC16A3 SLC16A4 SLC2A1 SLC36A1 SLC44A4 SLC6A14 SLC6A8 SLC7A8 SLCO2B1 SMPD3 SRR TGM2 TREH
Column: 12885_2022_9816_MOESM1_ESM.docx-10-Gene

Genes (28): ASNS AZGP1 BCAT1 EGLN1 ESD GATM GLS GNMT GPT2 KYAT3 LARS1 LDHA LDHB MAN1A2 MCCC1 MIF MTHFD2 NSMAF PDHA1 PGM1 PIGF PIGG PLA2G1B PLPBP PPIA RNASE1 SGPP1 SLC44A3
Column: 12885_2022_9816_MOESM1_ESM.docx-11-Gene

Genes (8): ADH1B AMD1 ATP8A1 AUH CPB1 MAOA PLPP1 PPIG
Column: 12885_2022_9816_MOESM1_ESM.docx-13-Gene

Genes (485): AARS1 AARS2 AASS ABAT ABCA7 ABCB11 ABCC3 ACADSB ACE2 ACER1 ACER2 ACER3 ACHE ACLY ACO1 ACO2 ACOT8 ACP3 ACY3 ADCY1 ADCY2 ADCY3 ADCY4 ADCY5 ADCY6 ADCY7 ADCY8 ADCY9 ADH1A ADH1B ADH1C ADH5 ADH6 ADH7 ADI1 ADPGK AFMID AGL AGXT AGXT2 AKR1B1 AKR1C1 AKR1C2 ALG3 AMD1 AMY2B ANG APOH APRT ASAH1 ASAH2 ASAH2B ASNS ASPA ATP8A1 AUH AZGP1 B3GALT5 B3GAT1 B3GNT5 B4GALT1 B4GALT2 BAAT BBOX1 BCAT1 BCAT2 BCHE BHMT BHMT2 BTD BUD23 C1R CAD CARNS1 CD1A CD1B CD1C CD1D CD1E CD209 CEPT1 CERK CERS1 CERS2 CERS3 CERS4 CERS5 CERS6 CERT1 CES1 CHAT CHDH CHKA CHKB CKB CKM CKMT1A CKMT1B CKMT2 CLYBL CNDP1 COMT CPB1 CPD CPT1A CPT1B CPT1C CPT2 CPTP CRAT CROT CS CSF2RB CTDSP1 CTH CTPS1 CTPS2 CTSD CYP19A1 CYP1A1 CYP1A2 CYP1B1 CYP2A13 CYP2A6 CYP2A7 CYP2B6 CYP2C18 CYP2C19 CYP2C8 CYP2C9 CYP2D6 CYP2E1 CYP2F1 CYP2J2 CYP2S1 CYP3A4 CYP3A43 CYP3A5 CYP3A7 CYP3A7-CYP3A51P CYP4B1 CYP4X1 CYP4Z1 CYP51A1 DAO DDAH1 DDAH2 DDC DGKD DGKG DLAT DLD DNASE1 DOT1L DPP4 EGLN1 EGLN2 EGLN3 EHMT1 EHMT2 ENPP7 EPRS1 EPX ESD EZH2 F13A1 FABP6 FAHD1 FARS2 FARSA FARSB G6PC1 G6PC2 G6PC3 GAA GALC GALNT1 GAMT GANAB GANC GATB GATC GATM GBA1 GBA2 GBA3 GBGT1 GCH1 GCK GCKR GDE1 GFPT1 GFPT2 GLA GLS GLS2 GLTP GLTPD2 GLUL GLYAT GLYATL1 GLYATL2 GLYATL3 GM2A GMPS GNMT GNPTAB GOT1 GOT2 GPAA1 GPCPD1 GPI GPT GPT2 GUSB GYPB GZMB HACL2 HAGH HAGHL HAL HARS1 HARS2 HDC HEMK1 HK1 HK2 HK3 HKDC1 HOGA1 HS3ST3A1 IARS1 IARS2 ID3 IDH1 IDH2 IDH3A IDH3B IDH3G IFNB1 IGF1R IGF2R IL4I1 ITPA IVD KARS1 KDM2A KDM2B KDSR KLRB1 KMT2A KMT2B KMT2C KMT2D KYAT1 KYAT3 KYNU L3HYPDH LALBA LAP3 LARS1 LARS2 LBP LCT LDHA LDHAL6A LDHAL6B LDHB LDHC LDHD LDLR LGALS1 LPO LTF LYZ MAN1A1 MAN1A2 MAN1B1 MAN1C1 MAN2A1 MAN2A2 MAN2B1 MAN2B2 MAOA MAOB MBL2 MCCC1 MCCC2 MDH2 ME1 ME2 ME3 METTL2B METTL6 MGAM MIF MOCOS MOGS MPO MPST MTHFD1 MTHFD1L MTHFD2 NADSYN1 NFS1 NOS1 NPC2 NPL NPR3 NSD1 NSD2 NSD3 NSMAF P3H1 P3H2 P3H3 P4HA1 P4HA2 P4HA3 P4HTM PAH PARS2 PC PCCB PCYT1A PCYT1B PDE5A PDF PDHA1 PDHA2 PDHB PFAS PGLYRP1 PGLYRP2 PGLYRP3 PGLYRP4 PGM1 PHOSPHO1 PHYKPL PIGA PIGB PIGC PIGF PIGG PIGH PIGK PIGL PIGM PIGN PIGO PIGP PIGQ PIGS PIGT PIGU PIGV PIGW PIGX PIGY PIGZ PISD PKLR PKM PLA2G1B PLCD3 PLD1 PLD2 PLD3 PLD4 PLD6 PLEKHA8 PLOD1 PLOD2 PLOD3 PLPBP PLPP1 PLPP2 PLPP3 PPAT PPIA PPIB PPIF PPIG PPIH PRDM2 PRDX6 PRKCA PRMT3 PRODH PRODH2 PRRX1 PSAP PTDSS1 PTDSS2 PTGS1 PYCR1 PYCR2 PYCR3 QRSL1 RHO RIMKLB RNASE1 RNASE3 SAMD8 SCARB1 SCLY SDS SDSL SERPINC1 SERPIND1 SETD2 SETD7 SETDB1 SGMS1 SGMS2 SGPL1 SGPP1 SGPP2 SI SIGLEC7 SLC10A1 SLC10A2 SLC16A1 SLC16A10 SLC16A2 SLC16A3 SLC16A4 SLC16A5 SLC16A6 SLC16A7 SLC16A8 SLC1A4 SLC1A5 SLC22A1 SLC22A16 SLC22A4 SLC22A5 SLC25A20 SLC25A29 SLC27A5 SLC2A1 SLC36A1 SLC38A3 SLC44A1 SLC44A2 SLC44A3 SLC44A4 SLC5A7 SLC6A12 SLC6A14 SLC6A7 SLC6A8 SLC7A8 SLCO1A2 SLCO1B1 SLCO1B3 SLCO2A1 SLCO2B1 SLCO4A1 SMPD1 SMPD2 SMPD3 SMPD4 SPHK1 SPHK2 SRC SRR TAT TGM1 TGM2 TGM3 TGM4 TGM5 TGM6 TGM7 TH TREH TRPM1 TST UCK2 UGCG UGT8 VARS1 VARS2 XDH
Column: 12885_2022_9816_MOESM5_ESM.xlsx-RAMP-metabolites-CP-PC-Networks-Input_CatalyzedBy_CommonName
Caption: controls vs PDAC ii controls/CP vs PDAC iii) CP vs PDAC. Glycerophospholipid metabolism with 4**5**  Additional file 5: Dataset S4. List of genes derived from relational databases

Genes (484): AARS1 AARS2 AASS ABAT ABCA7 ABCB11 ABCC3 ACADSB ACE2 ACER1 ACER2 ACER3 ACHE ACLY ACO1 ACO2 ACOT8 ACP3 ACY3 ADCY1 ADCY2 ADCY3 ADCY4 ADCY5 ADCY6 ADCY7 ADCY8 ADCY9 ADH1A ADH1B ADH1C ADH5 ADH6 ADH7 ADI1 ADPGK AFMID AGL AGXT AGXT2 AKR1B1 AKR1C1 AKR1C2 ALG3 AMD1 AMY2B ANG APOH APRT ASAH1 ASAH2 ASAH2B ASNS ASPA ATP8A1 AUH AZGP1 B3GALT5 B3GAT1 B3GNT5 B4GALT1 B4GALT2 BAAT BBOX1 BCAT1 BCAT2 BCHE BHMT BHMT2 BTD BUD23 C1R CAD CARNS1 CD1A CD1B CD1C CD1D CD1E CD209 CEPT1 CERK CERS1 CERS2 CERS4 CERS5 CERS6 CERT1 CES1 CHAT CHDH CHKA CHKB CKB CKM CKMT1A CKMT1B CKMT2 CLYBL CNDP1 COMT CPB1 CPD CPT1A CPT1B CPT1C CPT2 CPTP CRAT CROT CS CSF2RB CTDSP1 CTH CTPS1 CTPS2 CTSD CYP19A1 CYP1A1 CYP1A2 CYP1B1 CYP2A13 CYP2A6 CYP2A7 CYP2B6 CYP2C18 CYP2C19 CYP2C8 CYP2C9 CYP2D6 CYP2E1 CYP2F1 CYP2J2 CYP2S1 CYP3A4 CYP3A43 CYP3A5 CYP3A7 CYP3A7-CYP3A51P CYP4B1 CYP4X1 CYP4Z1 CYP51A1 DAO DDAH1 DDAH2 DDC DGKD DGKG DLAT DLD DNASE1 DOT1L DPP4 EGLN1 EGLN2 EGLN3 EHMT1 EHMT2 ENPP7 EPRS1 EPX ESD EZH2 F13A1 FABP6 FAHD1 FARS2 FARSA FARSB G6PC1 G6PC2 G6PC3 GAA GALC GALNT1 GAMT GANAB GANC GATB GATC GATM GBA1 GBA2 GBA3 GBGT1 GCH1 GCK GCKR GDE1 GFPT1 GFPT2 GLA GLS GLS2 GLTP GLTPD2 GLUL GLYAT GLYATL1 GLYATL2 GLYATL3 GM2A GMPS GNMT GNPTAB GOT1 GOT2 GPAA1 GPCPD1 GPI GPT GPT2 GUSB GYPB GZMB HACL2 HAGH HAGHL HAL HARS1 HARS2 HDC HEMK1 HK1 HK2 HK3 HKDC1 HOGA1 HS3ST3A1 IARS1 IARS2 ID3 IDH1 IDH2 IDH3A IDH3B IDH3G IFNB1 IGF1R IGF2R IL4I1 ITPA IVD KARS1 KDM2A KDM2B KDSR KLRB1 KMT2A KMT2B KMT2C KMT2D KYAT1 KYAT3 KYNU L3HYPDH LALBA LAP3 LARS1 LARS2 LBP LCT LDHA LDHAL6A LDHAL6B LDHB LDHC LDHD LDLR LGALS1 LPO LTF LYZ MAN1A1 MAN1A2 MAN1B1 MAN1C1 MAN2A1 MAN2A2 MAN2B1 MAN2B2 MAOA MAOB MBL2 MCCC1 MCCC2 MDH2 ME1 ME2 ME3 METTL2B METTL6 MGAM MIF MOCOS MOGS MPO MPST MTHFD1 MTHFD1L MTHFD2 NADSYN1 NFS1 NOS1 NPC2 NPL NPR3 NSD1 NSD2 NSD3 NSMAF P3H1 P3H2 P3H3 P4HA1 P4HA2 P4HA3 P4HTM PAH PARS2 PC PCCB PCYT1A PCYT1B PDE5A PDF PDHA1 PDHA2 PDHB PFAS PGLYRP1 PGLYRP2 PGLYRP3 PGLYRP4 PGM1 PHOSPHO1 PHYKPL PIGA PIGB PIGC PIGF PIGG PIGH PIGK PIGL PIGM PIGN PIGO PIGP PIGQ PIGS PIGT PIGU PIGV PIGW PIGX PIGY PIGZ PISD PKLR PKM PLA2G1B PLCD3 PLD1 PLD2 PLD3 PLD4 PLD6 PLEKHA8 PLOD1 PLOD2 PLOD3 PLPBP PLPP1 PLPP2 PLPP3 PPAT PPIA PPIB PPIF PPIG PPIH PRDM2 PRDX6 PRKCA PRMT3 PRODH PRODH2 PRRX1 PSAP PTDSS1 PTDSS2 PTGS1 PYCR1 PYCR2 PYCR3 QRSL1 RHO RIMKLB RNASE1 RNASE3 SAMD8 SCARB1 SCLY SDS SDSL SERPINC1 SERPIND1 SETD2 SETD7 SETDB1 SGMS1 SGMS2 SGPL1 SGPP1 SGPP2 SI SIGLEC7 SLC10A1 SLC10A2 SLC16A1 SLC16A10 SLC16A2 SLC16A3 SLC16A4 SLC16A5 SLC16A6 SLC16A7 SLC16A8 SLC1A4 SLC1A5 SLC22A1 SLC22A16 SLC22A4 SLC22A5 SLC25A20 SLC25A29 SLC27A5 SLC2A1 SLC36A1 SLC38A3 SLC44A1 SLC44A2 SLC44A3 SLC44A4 SLC5A7 SLC6A12 SLC6A14 SLC6A7 SLC6A8 SLC7A8 SLCO1A2 SLCO1B1 SLCO1B3 SLCO2A1 SLCO2B1 SLCO4A1 SMPD1 SMPD2 SMPD3 SMPD4 SPHK1 SPHK2 SRC SRR TAT TGM1 TGM2 TGM3 TGM4 TGM5 TGM6 TGM7 TH TREH TRPM1 TST UCK2 UGCG UGT8 VARS1 VARS2 XDH
Column: 12885_2022_9816_MOESM5_ESM.xlsx-Metabolite-genes-Gene_list; 12885_2022_9816_MOESM5_ESM.xlsx-Metabolite-genes-Unique_genes_Total_517_genes
Caption: controls vs PDAC ii controls/CP vs PDAC iii) CP vs PDAC. Glycerophospholipid metabolism with 4**5**  Additional file 5: Dataset S4. List of genes derived from relational databases

Paper: PMC9295503
